Gene lists read by software from the paper's tables and supplementary files (Rummagene). Names were converted to human gene symbols, whatever the organism studied; row order is not kept.

Genes (494): BICRA CCDC170 HIP1R SAC3D1 POLD3 ARL13B METTL15 CD47 PRKG2 DOCK4 SMAD7 XPO1 DHODH JMJD1C FXYD4 CACUL1 TOPAZ1 BNC2 PTK2 FOXF1 E2F6 FIGN TTN SPAAR EPHA3 BCL11A ZFPM2 HIVEP1 CCND2 CPEB4 ANGPT1 EXOSC5 IGF2BP2 GRB10 CAV1 KCNB1 FRY EML1 GREM1 ETAA1 SUN1 POLD1 STARD4 SLC4A4 MBTD1 PRRX1 FRMD4B NPR3 SIX6 XRN2 RPL3L IGF1R MYO18B WDR62 SOX6 MEI1 NRXN3 ZNF385D HDAC3 FILIP1 MRTFB TYW1B PITPNC1 USHBP1 SMOC1 NDST4 XBP1 CASZ1 STIM1 ZNF219 NCOA5 SF3B1 NEURL1 INSR NKX2-5 SIM1 CTBP2 DACT1 HCFC2 TLE3 CEP120 MC4R FOXO1 MERTK GLRX5 CDC42EP3 MRAP GOSR2 ATXN1 LPA EPB41L1 CAP1 CFAP410 UST SLCO1C1 CA7 WDR20 PARD3B TFAP2D AOPEP PRKD1 TBX20 RNF144B RDH14 DZANK1 ARHGAP21 EYA4 CDC42BPA A3GALT2 FRMD4A MYH11 LHX3 ASAH1 HDAC5 HDGFL1 TBC1D1 CXADR MYH6 FLNC ZNF652 ZNF831 ARNT2 ZMIZ2 SLC4A7 TMEM245 GYPC LRMDA DPF3 SMG6 DST ATP2B1 WIPF1 MCM6 KDM4B GNB4 JAM3 MTSS1 DGKB FAT3 PDE8B BMP2 TOP2B SPEN GON4L ICAM1 SHROOM3 MSL2 PGPEP1 VTI1A TGFB2 SORL1 SOX5 KCNN2 FGFR2 ANAPC4 PHIP ATXN2L PRXL2A OBSCN ZNF148 MPPED2 SESN3 IL6 MAPKBP1 CDKN1A LDB2 PEX26 PDPR ADGRV1 LSP1 MBD5 MYOCD CRIM1 PLPP3 HAS3 GHR JADE2 HEATR3 GALNT12 PPP1R3B NEDD4L ANKHD1 RIPK4 SNX11 SMIM29 FTO CDK6 SLIT3 PLEKHG4B STYXL2 MICU1 KDM2B DLC1 DENND6A PPFIA4 TCEA3 CREB5 CEP85 NCOA2 ZFPM1 CYS1 RGL3 ADH1B PROX1 ADAMTS10 NECTIN2 NALF1 WDR1 TNS1 KIAA0040 H2BC6 SYNPO2L SLC25A37 NEK6 CADPS2 THEM4 PIK3CD FBRSL1 TCF4 MICAL2 DTNA EXTL3 AGT GJA5 CACNA1D SLC7A1 PSMD2 LSM6 ZMIZ1 IMPG2 SAMD4A NCF1 CWF19L1 PLEC PPP5C RPL7 TMEM18 CAND2 GSDMC HEY2 MICU2 SIL1 EPAS1 APOLD1 ESRRG VWA7 ANK3 TRAP1 HLTF TLE4 ZZEF1 KCNJ5 JPH2 ESYT2 EHMT1 NUDT6 MAPT CRADD REEP1 ELF2 EBF1 PPFIBP1 HOXC4 SLC27A6 EBLN1 COG5 XRN1 CAVIN4 AKAP6 NFATC1 RBMS1 MTHFD2L SLC19A2 CDCA2 PTPRR LOXL4 CMSS1 SPEG MAP3K3 CCDC73 RGS3 USP49 NACA ISCA1 SMARCAD1 CDHR3 PARP9 HOXA4 ZFHX3 RFX4 FGF5 PKP2 SLC5A11 FPGT-TNNI3K LRRFIP1 ARID2 LRRC10 NAP1L1 XPA THRAP3 CADM2 CLDND1 SUGCT SMARCB1 FBXL16 RHBDL2 CBX6 TBX5 DAPK3 BTG1 VRTN CFL2 CILP FERMT2 PFKFB2 HMCN2 DKK1 SBF2 KLHDC7B LDB3 SPON1 BCAS3 ZNF638 GCOM1 FNDC3B FBXO11 SPATS2L ABO WNT8A CEP68 CCDC13 HSPG2 DEFB136 CBX8 TCHP HERC1 PTPRD XXYLT1 HHEX TBC1D32 CEP112 HMGA2 MEIS2 CHD4 TSNARE1 KCND3 CCDC171 RBPMS MBTPS1 MEF2C SCN10A DSG2 SAMD8 ITGA7 EEFSEC TNPO1 PDZRN3 KCNJ2 FAF1 SLC22A23 RNF223 PALMD BRWD1 KCNN3 SYNE2 KLF12 NR3C1 XPO7 MBNL2 CEP85L HAND2 CAMK2D MED13L PAK2 RREB1 POLR2A SLC35E4 ZNF516 EFEMP1 CAPZB RFX6 ZNF318 ABLIM1 FOLH1 BTBD7 SMIM8 UBE2L3 CUEDC1 MEX3C LETMD1 ING1 CUX1 PXN RNF207 MDM4 ANKRD17 GJD2 BAIAP2 MAU2 SSPN DLG5 AGBL4 TWIST1 ZNF462 KIAA1755 FBXO32 SORCS3 THRB UBAP2 AMZ1 SLC25A26 DNAJC12 SEC31A ARHGAP24 CTSK ERBB4 USP28 PITX2 SMAD3 LAMC2 KIF3C ARHGAP10 FGD5 SORBS1 USP36 PLCXD2 UBE2D3 CASQ2 ZBTB38 CATSPERE ADPRHL1 UBR5 SHB HOOK2 NCOR2 ZFP64 ANO5 NCOA1 CCDC7 LRCH1 HCN4 NPNT NUCKS1 MYL2 FGF14 REST PCDH18 ARIH2 IRF2BP2 FAM241A STOX1 SEMA3C GPX3 SCMH1 TRIB2 HPN CREB1 CLIC6 KDM1B FLRT2 FGFRL1 ZFYVE9 HBS1L KCNH2 IRF2BPL GSDMB TICRR FOXK1 PTPRJ PEX2 GMCL1 C10orf90 SLC16A12 DOT1L SPDYE17 RBM20 MLLT3 SPAM1 NEBL MYOCOS POC5 EXT1 NAV2 ACTRT2 POPDC3 BBS7 CDH13 ADRM1 ZFAT PHACTR2 CCND1 LMOD1 YPEL2 JAG1
Column: 41467_2025_61720_MOESM5_ESM.xlsx-Data-Unnamed_13; 41467_2025_61720_MOESM6_ESM.xlsx-Data-Unnamed_9; 41467_2025_61720_MOESM26_ESM.xlsx-figure2b-Gene

Genes (454): ANO5 SYNPO2L THRB ARL13B BCAS3 ZZEF1 ARIH2 KDM2B RFX4 KCNH2 ZMIZ1 DACT1 ZNF385D KIF3C AOPEP FXYD4 CDKN1A CBX6 SHROOM3 PPP5C NKX2-5 NPR3 CADPS2 TMEM273 CDCA2 TBX20 MBNL2 COG5 FBXO32 LPA ANO8 HDAC3 PAK2 ZFAT KLF12 NRXN3 XPO1 KIAA0040 CEP120 NAV2 EPB41L1 CAP1 LRMDA PPFIA4 FOXK1 NUCKS1 FILIP1 SAMD4A KLHDC7B MRAP SCN10A SIL1 JPH2 SPON1 MICAL2 RBM20 DZANK1 ATXN1 CILP FGFR2 FNDC3B SPATS2L CFL2 PDPR MDM4 CEP85 ACTRT2 SESN3 PIK3CD DNAJC12 THRAP3 CDHR3 STOX1 PROX1 PRRX1 POLD3 CAPZB UBR5 KCNN2 RGL3 CAND2 PRKG2 KDM4B ANGPT1 LSM6 GOSR2 ATP2B1 EXTL3 PPP1R3B MICU2 TBX5 AGT LDB3 NCOA2 CUX1 BAIAP2 WNT8A RIPK4 XBP1 SYNE2 FRMD4A VWA7 ZBTB38 STIM1 CEP85L ANKRD17 C14orf39 CLIC6 XXYLT1 ELF2 MRTFB TNRC6A SMG6 SUN1 ZNF516 PTPRR EML1 GALNT12 KCNJ5 KIAA1755 GON4L CYS1 TTN ICAM1 BICRA CLDND1 FPGT-TNNI3K CASZ1 SLC27A6 TCEA3 MAP3K3 MYOCOS GJB7 CMSS1 CTSK DKK1 AKAP6 HERC1 CREB5 SLIT3 MPPED2 DOCK4 YPEL2 CAV1 TRPM2 CCDC13 GSDMB FRMD4B CBX8 ADAMTS10 CAPN1 APOLD1 FTO RHBDL2 WDR1 POC5 ARNT2 CAMK2D HIP1R ANAPC4 HMCN2 GJA5 NFATC1 CASQ2 JMJD1C OR8J1 HCN4 DEFB136 USP49 WIPF1 DLG5 BTBD7 RNF207 FBRSL1 SOX6 BNC2 NECTIN2 CRADD UBE2L3 TGFB2 FGF14 TMEM245 DST CTBP2 ARHGAP21 MTHFD2L XPO7 MICU1 NEBL IGF2BP2 ING1 FGFRL1 SLC22A23 GJD2 AMZ1 SLC4A7 FGD5 CCDC7 HMGA1 XRN1 KCNB1 DLC1 GYPC LIN54 ATXN2L PDP2 WDR62 DARS1 FOXO1 ARHGAP10 NUDT6 EPAS1 A3GALT2 HPN SMARCAD1 MYO18B CRIM1 SMAD3 CDH13 LRCH1 TBC1D32 SPAAR ZNF318 KCND3 SLCO4A1 SMARCB1 ERBB4 SMOC1 USP36 EFEMP1 SLC25A26 TNPO1 SSPN SMAD7 UST INSR PLEKHG4B EHMT1 PLEC HOXC4 CADM2 FOLH1 USP28 LRRFIP1 SCMH1 VRTN FBXL16 ZNF831 HEY2 ZNF652 CACNA1D REEP1 SBF2 CD47 CHD4 POLD1 CATSPERE POLR2A ERLIN1 ADH1B GMCL1 AGRN PSMD2 SF3B1 WDR20 HOOK2 CDC42BPA C10orf90 TLE4 PFKFB2 CCDC73 TRAP1 IRF2BP2 XPA HOXA13 ZFPM2 CUEDC1 MYZAP PCDH18 MYOCD FBXO11 HBEGF RGS3 RPL3L MYL2 FGF5 LAMC2 MAPKBP1 SLCO1C1 KCNN3 SAMD8 HHEX IRF2BPL PTPRJ FAF1 HSPG2 STARD4 H2BC6 HDAC5 NCOR2 CEP68 MERTK FAM241A RPL7 PPFIBP1 PTPRD TNS1 UBAP2 NPNT MEIS2 CDK6 SPDYE17 CACUL1 FIGN NEURL1 NEK6 MEI1 PARD3B ESYT2 AGBL4 FAT3 JAM3 LOXL4 ARID2 PTK2 BTG1 RREB1 PRKD1 HLTF CAVIN4 SNX11 CCDC171 MAU2 PGPEP1 SLC25A37 APOH SPAM1 MYH11 ABO MEX3C ARHGAP24 BRWD1 NR3C1 ADPRHL1 SPEN PXN ZFHX3 PARP9 PITPNC1 SLC19A2 MBTD1 GREM1 THEM4 ZNF148 IGF1R UBE2D3 TLE3 OBSCN HCFC2 GRB10 ZFPM1 SORCS3 DOT1L TYW1B ZFP64 ABLIM1 SEMA3C SLC35E4 RBPMS TCHP IMPG2 TSNARE1 ITGA7 ADGRV1 HIVEP1 HAS3 HMGA2 GPA33 DENND6A BCL11A POPDC3 SLC4A4 EBLN1 GSDMC GHR GPX3 OPN1SW PLCXD2 LETMD1 LHX3 SPEG TUT7 SORBS1 SLC7A1 MSL2 DHODH VTI1A PLPP3 NCOA1 ETAA1 TRIB2 BBS7 ESRRG MYH6 ZNF219 LDB2 LRRC10 SOX5 DGKB NCOA5 EPHA3 PALMD NEDD4L CCDC170 TWIST1 PDZRN3 ZFYVE9 NACA HEATR3 DSG2 LINC02210-CRHR1 GLRX5 DAPK3 CDC42EP3 MBTPS1 LMOD1 EEFSEC CXADR TOP2B LSP1 SLC16A12 FERMT2 REST TICRR ACVR2A ZNF638 ZMIZ2 PRXL2A NCF1 DTNA KDM1B EXT1 JADE2 XRN2 ANK3 IL6 E2F6 GNB4 ASAH1 PKP2 DPF3 PHACTR2 HDGFL1 ZNF462
Column: 41467_2025_61720_MOESM6_ESM.xlsx-Data-Unnamed_1

Genes (317): GYPC CDK6 LAMC2 DST SCMH1 INSR SHROOM3 FOXO1 HMCN2 KCNH2 MYOCD SIL1 ZNF814 CASZ1 CILP TICRR MBNL2 BRWD1 NEURL1 CDH13 ZZEF1 RGS3 SPEG LETMD1 PHACTR2 BAIAP2 TCEA3 SLC25A26 TCHP APOH HDAC3 PEX26 PARD3B CDKN1A SYNE2 EPHA3 CACNA1D KDM2B SORBS1 BCAS3 FRMD4B CEP85L ZNF148 POPDC3 SSPN MAP3K3 FPGT-TNNI3K SMOC1 PLEKHG4B LOXL4 MBTPS1 HDAC5 RPL7 EEFSEC NEBL EXT1 KDM1B LDB3 DOCK4 USP36 STOX1 HMGA2 A3GALT2 LRMDA GJB7 ZBTB38 EPAS1 AGBL4 ITGA7 NFATC1 UPK3B CEP85 TNPO1 VTI1A ANK3 ZNF516 KCND3 ANO5 PPFIA4 CAVIN4 MERTK KDM4B XPO1 PARP9 PXN MBTD1 PDE8B TBX5 SORCS3 DLC1 GMCL1 SLC7A1 SAMD8 RIPK4 CUX1 XXYLT1 ARID2 ZFYVE9 CATSPERE PPFIBP1 CAND2 ADH1B PPP5C PIK3CD HLTF WDR62 SLC25A37 FTO CDHR3 SNX11 PTK2 KCNJ5 NEDD4L AMZ1 NCF1 TMEM245 VRTN FAF1 SAMD4A ZNF385D HIP1R ATXN2L PTPRJ APOLD1 ANAPC4 JMJD1C FOXK1 CAMK2D CAPZB NEK6 TLE4 RBPMS PTPRD CYS1 CBX6 DLG5 FGD5 CDCA2 CUEDC1 FBRSL1 JPH2 SLC22A23 TTN NCOA1 JAM3 EBLN1 POLD1 RBM20 CMSS1 WDR20 LHX3 TRAP1 ZFPM1 TNS1 STYXL2 XRN2 ARHGAP10 ZNF638 SMARCB1 CRHR1 CRIM1 UBE2D3 FGFRL1 ADAMTS10 TRIB2 IGF1R FOLH1 EIF2B5 CTBP2 KCNN2 EML1 ICAM1 FGF14 KIF3C CCDC7 EFEMP1 ZNF219 PLEC LMOD1 XPO7 PAK2 DSG2 NKX2-5 DGKB XRN1 CDC42BPA CAV1 SMG6 ESYT2 CCDC171 LSP1 SLCO1C1 DOT1L ADGRV1 THRB TOP2B DPF3 FGFR2 AGT ATP2B1 ERBB4 HIVEP1 CADPS2 UBE2L3 BICRA HOXC4 NACA IMPG2 PLCXD2 HOOK2 KLF12 MTHFD2L EXTL3 OBSCN SLC4A4 HEATR3 GOSR2 REST BTBD7 NAV2 CASQ2 UBR5 MYO18B LRCH1 FBXO32 MICU1 GRB10 MEI1 ARIH2 MYH6 GON4L SLC27A6 BBS7 MAPKBP1 EHMT1 SOX6 KIAA1755 CFL2 PPP1R3B ANKRD17 RPL3L C14orf39 LPA PITPNC1 TWIST1 HCFC2 ANGPT1 SYNPO2L RREB1 MICU2 DTNA NUDT6 ARL13B SLIT3 TNRC6A PKP2 WIPF1 CXADR ARHGAP24 STIM1 PFKFB2 FBXO11 FBXL16 HERC1 MPPED2 WDR1 AOPEP SCN10A FERMT2 SPEN SLC16A12 EPB41L1 PRKD1 WNT8A NPNT UST LIN54 CLDND1 UBAP2 ZNF318 COG5 GHR E2F6 VWA7 CAP1 MYH11 RGL3 CRADD YPEL2 ABLIM1 LDB2 SF3B1 ANO8 KIAA0040 THRAP3 CCDC73 SUN1 RNF207 PLPP3 FRMD4A SMAD3 ATXN1 CCDC13 DENND6A SBF2 ASAH1 MRAP SLC35E4 CCDC170 AKAP6 NRXN3 FNDC3B KCNN3 SMAD7 CREB5 GCOM1 ZFHX3
Column: 41467_2025_61720_MOESM6_ESM.xlsx-Data-Unnamed_2

Genes (501): IRF2BPL DTNA CELA3A TOPAZ1 CAVIN4 ZNF638 CNN1 NRXN3 BTG3 EDN1 LMOD3 ANXA6 EPAS1 IGF1R MC4R EBF1 OBSCN CREB5 PIGQ CAMK2D LMNA POLR3F EXT1 TNPO1 FILIP1 OR8H2 CTBP2 TBX5 HBS1L IFT57 PARP14 LRIG1 SEMA3C NUP98 WASL FIGN PPP2R3A PHIP SPON2 RABGAP1L CNTLN EPC1 HPSE2 SOCS2 MSI1 FGD5 GRB10 HEY2 PTK2 SLC2A9 MYH11 SCMH1 IGF2BP2 C1orf198 MYMK ROCK2 EVA1C ATP1B1 FTO PLN CADM2 LFNG TOP2B TAB2 ABCB9 ELAVL4 KLF12 SHROOM3 HDGFL1 HHIP YPEL2 GYG1 ZNF148 DESI2 FGFR2 SH3BGR UBE2L3 ARHGAP21 RLF MED13L ADM ITGA7 PTPRD ANAPC4 IST1 TTN NPNT PEX2 RNF183 LRRFIP1 SRSF5 SUN1 CGNL1 SSPN CREBBP IRF2BP2 PRRX1 SORBS1 HSPD1 SEC14L3 CSGALNACT2 SLC17A6 SPOP SOX6 LAMB2 HSP90B1 ARL13B YOD1 HDAC9 CALN1 APOLD1 TRIM63 AAK1 ACTR2 TIMP2 HSP90AA1 CYRIB ABLIM1 FOXO1 MICAL2 PTPRS AKAP12 TMEM176A HMGA2 TGFB2 SORL1 NHERF2 WWP2 PRKD1 SLIT3 HAND2 TRIM27 NR6A1 DGKB CDH13 KIF20A SNTB2 FRMD4A REEP1 MLLT3 SMAD3 DIAPH1 NAP1L1 GYPC LAMC1 ANAPC5 AKAP6 LRCH1 HEATR3 MDFI TRIM13 ZBTB38 LTBP2 H2BC4 ERBB4 CHCHD10 BMP2 WFDC1 HMBOX1 PLVAP CASZ1 ABI3BP ISCA1 JUND NUCKS1 ID3 FAT3 ASXL2 EIF4G1 LSP1 TCF4 CBX6 HYCC1 CXCL2 SPATS2L FBRSL1 BTG1 PIK3CA NFE2L1 GNAS EPHA3 ZFP64 MEIS2 RREB1 MBD5 SLMAP MTTP RDH14 NEURL1 CRIM1 CTNNA3 DACT1 XRN1 CDC42BPA NPR3 FLRT2 COG5 RPN1 EEF2 PPFIBP1 COL15A1 ATP2A1 PAK2 THRB LMOD1 GATAD2A FGL2 PITPNC1 PROX1 ANKHD1 SLC4A1 PRDM6 MPPED2 SMAD4 MBNL2 MTSS1 TUT4 DOCK1 GHR TBC1D32 SEC24A SCD CDKN1A BCAT1 CCND1 FERMT2 SESN3 EGF KCNN2 RBM20 LSM6 CDK6 PRKAA2 TBX2 MRTFB PRKCA ETAA1 EHD2 THRAP3 MYH6 GATA5 CRY1 NALF1 CACUL1 SLC4A4 SHANK3 CKS1B MSH6 CDC42EP3 LRRC4B LDB3 AIRE EXOC6 SCN5A TNNI3K HES4 MMD2 PLEC SDHA RNF207 ARHGAP11A TTC28 PTPRJ NSG2 RPS10 NCOR2 SLC22A23 XRN2 PITX2 EPB41L1 PRRG4 ALPK2 JPH2 DOCK4 TRPC3 S100A11 PPP1R3B ARHGAP24 KIF13A NDST4 NACA DSG2 TLE4 SHB NFATC1 SLC27A6 MSI2 SLC22A3 HCN4 JMJD1C SCAF11 ARNT2 SEC31A WDFY4 RBBP6 SLC4A7 ADGRV1 METTL15 RBFOX3 CTNNA1 ATP2B1 PHLDB2 TRIB2 RASL12 FRY MAPT COX7A1 RFX6 ANPEP STARD4 DCAF12 ZFPM2 SLC25A37 LDB2 ANGPT1 HPGDS XPO7 CAPZB ZMIZ1 EFEMP1 BTBD7 ACAP2 NCALD RBMS1 ZNF318 COL4A2 CHN1 ATXN1 PRDM16 SLC2A4 ZFPM1 TCF7L2 CAV2 DOT1L EML1 EHD4 ESYT2 CCND2 FBXL22 PCM1 NAA15 TBC1D1 TCAP MDM4 ZNF329 GTF2IRD1 PURB MEF2C CASQ2 IFIT1B CTNNAL1 FLNC NR3C2 TSNARE1 ACTC1 NEBL DAND5 MTUS2 KCNH6 AFG2A HSPA1B EGLN3 DST TMEM18 METTL16 SPAG9 FNBP1 ADPRHL1 LRRC10 EHMT1 SLC11A2 CLDND1 CDKN2A MYO18B CBX5 PHC2 SYNPO2L BCL11A DLC1 RAP1A SBSPON SYNE2 NDRG2 PALMD SUGCT HOXA10 PRKG2 RRAD CACNA1D PKP2 GATA4 RCAN1 SAMD4A VPS51 BPI MERTK PCDH18 HSPB7 TPM2 CD40 IGFBP7 FOLH1 MACF1 KCNJ2 PARD3B TLE3 KCNMA1 MCL1 ESRRG STYXL2 GIT2 PDZRN3 USP34 NKTR ARHGAP32 LRMDA ZNF385D CCDC171 ZFAT POPDC1 NKX2-5 BTG2 MICU2 AOPEP POLD3 CXCR4 ATXN7L1 FNDC3B ZNF292 NCOA2 KAT6B MYOCD ANKRD17 ACP6 CREB1 DNMT1 ANGPTL4 TNS1 MICAL3 CDC27 PDE3A DDX21 RBPMS CADPS2 RBM25 TAF1B INSR FAF1 TMOD1 ARHGAP26 CLMN SIX6 SREBF2 DES FOXF1 TBX20 HIF3A CDCA2 CUX1 ANK3 MYL2 PDE8B AXL ZFHX3 CHD4 UBE2D3 SORCS3 ANTXR2 ZNF516 P2RX1 ZBTB21 FAM241A EYA4 PHACTR2 USP28 PRKG1 ZNF462 CERT1 PTGIS PRRC2C JAG1 FILIP1L FXYD1 NACC2 TFAP2D AGBL4 MYL3 BCAM NCAPD3 PRXL2A RAF1 FBXO32 FGF14 NCOA1 NAV2 RRAS2 DNAJC1 DDIT4 SMAD7 SIM1 TSPAN8
Column: 41467_2025_61720_MOESM6_ESM.xlsx-Data-Unnamed_3

Genes (74): GPN3 ADAM15 CPEB4 PRXL2A ADM2 KCNJ11 CSTPP1 CLIP3 TNNT3 PCNX3 SYNE3 COMMD3 RBM28 CHTOP CDKN1B HEATR3 QPCTL PSMC5 WDR5B ZBTB38 DTNA SMARCB1 RNF145 CFL2 ZNF586 SNX11 SCMH1 ZMPSTE24 SPCS1 GBA2 CTSK C9orf43 HLTF MBTPS1 WDR1 ING1 CBX6 F10 VPS37B NAGK DLG5 WRN SRF PPFIA4 ZMIZ2 ACVR2A XRN1 ECHDC2 TMEM9B JMJD1C XRN2 CEP68 CCNA2 RNF144B RDH10 SLC5A11 HERC1 ZNF638 KIAA0040 DCAF4 CD47 XBP1 BCL2A1 WDR20 XCL2 NCOA5 ESYT1 SHB EXOSC5 CPNE1 SPEN SCD5 UAP1L1 NSUN3
Column: 41467_2025_61720_MOESM6_ESM.xlsx-Data-Unnamed_4

Genes (94): SKP1 ADAM15 PRRX1 PSMB7 LETMD1 ZNF23 PXN FLNC SPAAR DPF3 CASQ2 KCNJ5 FBXO32 SHB TCEA3 ANKLE1 CD40 ITGB1 ECE2 SYNE3 ASB16 TMEM229A CCDC134 SSPN SPATS2L MTSS1 NBL1 METTL21A SCN10A CFAP410 CWF19L1 SLC27A6 SEMA3C ABLIM1 VPS37B C9orf43 MBTD1 FBXL22 ZZEF1 SLC5A11 BST2 CACUL1 GJD2 KLF12 NFS1 SCMH1 CAVIN4 REEP1 CBX8 KLF11 FOXK1 CDH13 CES2 HEMGN POPDC1 TBC1D32 PKP2 THAP9 PERM1 NECTIN2 ARF4 FOLH1 TNNT3 BICRA ZBTB38 F10 AKAP6 ACVR2A E2F6 VGLL2 ZNF638 NPR3 HERC4 AQP7 KCND3 GNB4 GYPC PHC2 TRIB2 SYNPO2L UNC79 THRB RIC8B CBX6 TBX20 PCCB WIPF1 ORMDL3 CEP85 GMCL1 ZMAT2 CAMK2D STIM1 GPR85
Column: 41467_2025_61720_MOESM6_ESM.xlsx-Data-Unnamed_5

Genes (93): GNB4 ZNF891 CWF19L1 SPON1 KLF11 CEP85 PLEC FAM43A IRF2BP2 IMPDH1 NR3C1 EDEM2 SEMA3C CDH13 SCN10A ACTC1 CAV2 LRRC10 ZMIZ1 TCEA3 KCND3 SPEG SPAAR MBTD1 TSPAN8 ABCC10 SPATS2L FLRT2 PFKFB2 SCYL3 FBXO32 ARF4 ARHGAP24 FOXK1 ERBB4 ATP1B2 NECTIN2 VGLL2 SLC16A12 SCMH1 NACA USP28 HEATR3 DUSP18 C9orf43 NFATC1 DKK1 SLC2A9 WIPF1 MNMIP1 FDFT1 TRIB2 KLF12 PAK2 CES2 CASQ2 PXN TOP2B CXADR IGF1R E2F6 PKP2 GYPC THRB ALG3 CBX8 CTNNAL1 REST MIX23 CYTH1 POPDC1 UNC79 SYNE2 CLSTN1 NAGS PRRX1 FANCF HPN ZZEF1 ADORA1 CAVIN4 HOOK2 MED20 RANGAP1 SSPN ACVR2A KCNE1 YPEL2 SLC27A6 C8orf48 FOLH1 STIM1 TIMM13
Column: 41467_2025_61720_MOESM6_ESM.xlsx-Data-Unnamed_6

Genes (77): EPHA3 SMARCAD1 DAP3 CYC1 CDC50A KCNJ5 IMPG2 CA7 CASZ1 POC5 APOLD1 ZPBP2 NEBL SAMD8 SYNE2 SCN5A GCOM1 STH MRPS31 PIK3CD CILP TMT1B RPL22 SMIM29 CATSPERE LRRC53 SIX6 AGT USHBP1 EBLN1 DERL3 STYXL2 TGM2 DSG2 CEP112 RNF223 CCDC170 HIVEP1 HOXA4 TBC1D32 ING1 C6orf47 NACA SAC3D1 ADH1A CYTH1 SNX11 MYO18B IQCH ZRANB1 NCAPG2 NUDT6 SH3BGRL3 SMIM8 CBX8 G6PC3 COL21A1 SUN2 CMSS1 TICRR SEC31A SLC5A11 PVALEF MBD5 PSMD2 XRN1 ANAPC4 ADRM1 LSP1 CC2D1B NDRG2 PMFBP1 ZBTB17 AKAP6 MOK FITM2 PKD2L2
Column: 41467_2025_61720_MOESM6_ESM.xlsx-Data-Unnamed_7

Genes (161): ZBTB38 SMARCB1 CAND2 TBX20 CWF19L1 ERBB4 BAIAP2 TCN2 TOP2B SCMH1 MICU2 SPAAR JPH2 GSDMB SYNPO2L THRB SEMA3C TUFM EML1 NEURL1 JMJD1C TTN UBE2D3 GJD2 CBX8 GNB4 RPL3L KDM4B IQCH PHIP SYNE2 GMCL1 HEATR3 HDAC5 SLC27A6 SPON1 ANKHD1 SMG6 ELF2 TRAP1 USHBP1 TICRR CACUL1 JAM3 RBM20 FOXK1 CPEB4 GYPC FLRT2 XXYLT1 ZFP64 MLLT3 CDCA2 CYTH1 ZNF219 AKAP6 CCND1 E2F6 CMSS1 MCM6 MDM4 ZNF831 SSPN EPB41L1 NUDT13 SMARCAD1 EXTL3 SLMAP ZZEF1 FBXO32 HDAC3 PKP2 HCN4 APOLD1 LOXL4 HSP90AA1 PCCB RNF144B SCN10A PXN SLC4A7 WDR5B A3GALT2 PALMD CDKN1A ZNF652 CTSK STIM1 NKX2-5 MAPT GHR KCNJ5 SUN1 MTSS1 REST YPEL2 NACA NR3C1 KDM1B IMPG2 KCNN3 GLRX5 PLPP3 CEP68 FAT3 SLC5A11 LRCH1 PRRX1 MEX3C MPPED2 NSUN3 CASQ2 PEX26 CFAP410 SPATS2L FGFRL1 LRRFIP1 FLNC CXADR CEP85 SBF2 MYOCD HSPG2 COG5 KLF12 FRMD4B PIGQ IGF1R ASXL2 LMOD1 WIPF1 ESYT2 FOLH1 HEY2 NFATC1 CFL2 HMCN2 ABLIM1 USP34 CCND2 DCAF12 PDE8B PRKCA TNPO1 PPP5C UBE2L3 ARNT2 ZNF638 LRRC10 EEFSEC CD40 HAND2 PAK2 ING1 C9orf43 CDH13 BBS7 XPO7 NUCKS1 PHLDB2 HOXA4
Column: 41467_2025_61720_MOESM6_ESM.xlsx-Data-Unnamed_8

Genes (28): HCLS1 ADM SH3BGRL3 MAPK3 LRIG1 ANGPT1 FURIN CD40 EFEMP1 CCDC134 SRL QSOX2 ICAM4 FGF5 CEP85 ICAM1 CFL2 ING1 ERN1 B3GNT8 EIF2AK3 MICA ATXN2L CCN3 PRSS3 CXADR LGR4 SEMA3C
Column: 41467_2025_61720_MOESM13_ESM.xlsx-Data-Unnamed_1; 41467_2025_61720_MOESM15_ESM.xlsx-Data-Table_S13_Results_of_Summary-based_Mendelian_randomization_analysis_of_22_circulating_proteins_for_atrial_fibrillation_in_the_Fenland_replication; 41467_2025_61720_MOESM26_ESM.xlsx-figure6d-Gene

Genes (21): MAPK3 ICAM4 QSOX2 CFL2 SEMA3C SPON1 SRL EFEMP1 LRIG1 SIRPA CCDC134 ANGPT1 LGR4 ICAM1 ERN1 PRSS3 SH3BGRL3 ACVRL1 APOH B3GNT8 MICA
Column: 41467_2025_61720_MOESM14_ESM.xlsx-Data-Unnamed_1

Genes (24): CXADR SH3BGRL3 FURIN ATXN2L B3GNT8 CCDC134 ADM HCLS1 CCN3 LRIG1 PRSS3 CEP85 CFL2 LGR4 EIF2AK3 SEMA3C ING1 MAX CD40 MAPK3 EFEMP1 QSOX2 ICAM4 LCT
Column: 41467_2025_61720_MOESM26_ESM.xlsx-figure6b-Gene

Genes (18): SEMA3C EFEMP1 SRL ANGPT1 ERN1 ICAM4 FGF5 CFL2 NFU1 QSOX2 PRSS3 ICAM1 MICA SH3BGRL3 B3GNT8 ING1 EIF2AK3 CXADR
Column: 41467_2025_61720_MOESM26_ESM.xlsx-figure6c-Gene

Paper: PMC12254421
